Source: Rummagene, which extracts columns of genes from supplementary tables. Genes are given as human symbols even where the study used another organism, and not in the table's order.

Genes (62): ABL1, ACTN4, APC2, ARHGAP23, AXIN1, BAX, BCAT2, BSG, CDC6, CERS4, CLDN3, CLDN4, COLGALT1, COX7A1, DLL3, DNMT1, EFNA1, EPOR, ERBB2, F2RL3, FGF21, FGF22, FSCN1, FZD9, GADD45B, HES5, HRAS, IGF2, INSR, KRT19, KRT20, LMNA, MAP2K2, MAP2K7, MAPK3, MCOLN1, MICALL2, MUC1, NDUFA11, NOTCH1, NQO1, NUMBL, ORAI1, PDPK1, PIK3R2, PIN1, PPP1R15A, PRKACA, RAB11B, RNASEH2A, RPS6KB2, RXRA, SHC1, SHC2, SOCS7, SSTR2, TCF3, TGFB1, TICAM1, USE1, VASP, VAV2
Column: 41523_2025_874_MOESM1_ESM.pdf-2-Gene

Genes (64): ARFGAP3, ARHGAP8, BAG1, BCL2, BIRC5, BRCA1, BRCA2, CACNG4, CCL24, CCL25, CCL26, CCNB1, CCND1, CCNE1, CD44, CDH1, CDH2, CDH4, EGFR, EPN1, EPO, ESR1, FGFR2, FGFR4, GAPDH, GDF5, GNB2, GRAMD4, GRB7, GUSB, JAG1, KLK10, KRT14, KRT18, KRT5, KRT7, KRT72, LILRA1, LILRB4, MKI67, MMP11, MUC16, MYBL2, MYC, NCOA3, NFS1, NUF2, PDGFB, PGR, PIK3CA, POLR2A, PSMC4, PTEN, PUM1, RBM39, SBK2, SNAI1, SNAI2, SPAG4, TERT, TP53, TWIST1, UBE2T, ZEB1
Column: 41523_2025_874_MOESM1_ESM.pdf-2-Gene_1

Paper: PMC12800032
